Paper: PMC12522035
Source: Rummagene, which extracts columns of genes from supplementary tables. Genes are given as human symbols even where the study used another organism, and not in the table's order.

Column: ol-30-06-15317.nxml-Table_I-Unnamed_1
Genes (37): IRF5, GZMB, BCL6, STAT3, PDCD1, FOXP3, STAT5A, CD79A, STAT5B, CTLA4, STAT1, IL13, CD2, CD8A, CCR8, MS4A4A, IL10, IL17A, HLA-DRA, HLA-DPA1, CD8B, CD3E, CD3D, CD19, STAT6, CD68, GATA3, CCL2, STAT4, HLA-DPB1, VSIG4, HLA-DQB1, CCR7, IL21, CD163, LAG3, CD86
